Paper: PMC3836776 (part 13 of 16)
Source: Rummagene, which extracts columns of genes from supplementary tables. Genes are given as human symbols even where the study used another organism, and not in the table's order.

Column: pone.0079886.s007.xlsx-Downregulated_miRNAs-Unnamed_98
Caption: **Data S7**  List of predicted targets of differentially regulated miRNAs using miRecords and Targetscan software. (XLSX)  Click here for additional data file
Genes (25): ABCG4, ATP2B3, CAMK2D, GATAD2B, HCFC1, HMGXB4, HNRNPA1, MBNL2, MED14, NFIB, NOP58, PDE4B, PRP4K, PTBP2, RNF11, ROCK1, RPS6KB1, RRP15, SETD7, SLC6A16, SOX11, SOX4, TCF7, TMBIM4, ZBTB39

Column: pone.0079886.s007.xlsx-Downregulated_miRNAs-Unnamed_99
Caption: **Data S7**  List of predicted targets of differentially regulated miRNAs using miRecords and Targetscan software. (XLSX)  Click here for additional data file
Genes (25): ARNT, ATXN3, CAMK2N1, CNOT12, DPYSL5, GOLT1B, HNRNPD, IGF1R, ITPK1, KDM7A, KLF9, LUZP1, MIA2, MIER3, NIPA1, NR2F2, PFKFB2, PLEKHA1, PTEN, PTGFRN, SACM1L, SCN2B, SENP3, STX5, ZBTB4

Column: pone.0079886.s007.xlsx-Downregulated_miRNAs-Unnamed_100
Caption: **Data S7**  List of predicted targets of differentially regulated miRNAs using miRecords and Targetscan software. (XLSX)  Click here for additional data file
Genes (26): BRWD1, CAMSAP2, CAMTA1, CYFIP2, EHD3, FEM1C, IER3IP1, IMMT, JMJD1C, LATS1, MXD4, NCOA2, NNAT, NR3C2, PHLPP1, PLA2G15, PRDM13, QSER1, RAB11A, RBM4, SFPQ, SRCIN1, SRSF3, TLE1, UNC5A, ZFHX4

Column: pone.0079886.s007.xlsx-Downregulated_miRNAs-Unnamed_101
Caption: **Data S7**  List of predicted targets of differentially regulated miRNAs using miRecords and Targetscan software. (XLSX)  Click here for additional data file
Genes (25): BRWD3, CASK, CDR2L, DAZ1, FAM219B, INSIG1, MADD, MAP2, MGAT4A, NAA50, NBEA, NDFIP1, NRF1, NRXN3, PICALM, RAB35, RAPGEF6, RLF, RNF138, SLC39A13, SMG7, TMEM161B, TULP4, ZFX, ZNF644

Column: pone.0079886.s007.xlsx-Downregulated_miRNAs-Unnamed_102
Caption: **Data S7**  List of predicted targets of differentially regulated miRNAs using miRecords and Targetscan software. (XLSX)  Click here for additional data file
Genes (24): CBL, CCDC186, DAZ2, EMSY, FGFR1OP2, IREB2, LHX4, MAP2K4, MMP16, MRPL19, NDRG3, NEFH, PABPC1, PHTF2, PIK3R3, RAB6A, RNF123, RNF34, SNTB1, SNX16, TENM2, TNFRSF11B, WRNIP1, ZBTB10

Column: pone.0079886.s007.xlsx-Downregulated_miRNAs-Unnamed_103
Caption: **Data S7**  List of predicted targets of differentially regulated miRNAs using miRecords and Targetscan software. (XLSX)  Click here for additional data file
Genes (22): CEP135, CITED2, DAZ3, EMSY, FAM163A, ITGB1, MAPK7, MMP24, MYT1L, NDST1, NFE2L1, PALLD, PAWR, POU3F2, PUS7, RAB8B, RBFOX3, SCD, SOWAHC, SPOP, SPRED1, TRIM2

Column: pone.0079886.s007.xlsx-Downregulated_miRNAs-Unnamed_104
Caption: **Data S7**  List of predicted targets of differentially regulated miRNAs using miRecords and Targetscan software. (XLSX)  Click here for additional data file
Genes (23): CLASP1, DAZ4, FAM91A1, GIGYF1, JPH1, MCF2L, NEGR1, NFIB, NKIRAS1, NPTXR, PAX2, PGCKA1, PPP2CA, RBM47, RTL5, SCN1B, SLC17A3, SNIP1, SOX2, SSBP2, STAU2, TSC22D2, WDFY3

Column: pone.0079886.s007.xlsx-Downregulated_miRNAs-Unnamed_105
Caption: **Data S7**  List of predicted targets of differentially regulated miRNAs using miRecords and Targetscan software. (XLSX)  Click here for additional data file
Genes (24): ATAT1, CDCA7L, CLCN5, DCK, IKBIP, KCNJ3, LSM14A, MYO1D, NFAT5, NRXN1, NUFIP2, ONECUT2, PAGR1, PAK5, PDE3B, PHF21A, PRICKLE2, PURA, RICTOR, SLC2A4, STAT3, TEAD1, UBE2Q1, ZFP36L1

Column: pone.0079886.s007.xlsx-Downregulated_miRNAs-Unnamed_106
Caption: **Data S7**  List of predicted targets of differentially regulated miRNAs using miRecords and Targetscan software. (XLSX)  Click here for additional data file
Genes (24): ABCA1, CACNA1C, CEP41, CLYBL, CXCL14, DDX3X, HACD2, KHDC4, MOSPD1, NFIX, OSBP2, OTUD4, PCMTD2, PDIK1L, PHOSPHO1, ROCK2, RSRP1, SHPRH, SMARCD1, SYT7, TARDBP, TGFBI, TRPM8, VSTM2A

Column: pone.0079886.s007.xlsx-Downregulated_miRNAs-Unnamed_107
Caption: **Data S7**  List of predicted targets of differentially regulated miRNAs using miRecords and Targetscan software. (XLSX)  Click here for additional data file
Genes (23): ADAM19, CADM4, CNOT7, DDX6, FBXW7, KLHL14, MED1, MINAR1, NFYA, OTUD4, PALS1, PDZRN4, PIK3C2B, PRDX6, RAB6B, RPRD1A, RYR2, SPTBN2, TGFBR2, THRB, TMEM106C, WDFY3, ZBTB4

Column: pone.0079886.s007.xlsx-Downregulated_miRNAs-Unnamed_108
Caption: **Data S7**  List of predicted targets of differentially regulated miRNAs using miRecords and Targetscan software. (XLSX)  Click here for additional data file
Genes (24): AFF2, ARMC1, CASZ1, COL4A1, DENND2C, GID4, LPGAT1, MED13L, MOB1B, NAP1L1, NFYC, PALLD, PCDHA1, PIP5K1A, PITX3, PLEKHA3, PPP1R9B, RAP2C, SETD5, SRF, TINF2, TRIM25, WASHC4, WEE1

Column: pone.0079886.s007.xlsx-Downregulated_miRNAs-Unnamed_109
Caption: **Data S7**  List of predicted targets of differentially regulated miRNAs using miRecords and Targetscan software. (XLSX)  Click here for additional data file
Genes (24): AMPH, CCSER2, CDK19, CORO1C, CRY2, DHX15, GPM6A, LMBR1L, NCAM1, NICN1, PARP16, PCDHA10, PLK3, POGZ, PRICKLE2, RBMXL1, RNF38, SMAD4, SRGAP3, TLX1, TOMM70, TTC13, UBE2Q2, YARS1

Column: pone.0079886.s007.xlsx-Downregulated_miRNAs-Unnamed_110
Caption: **Data S7**  List of predicted targets of differentially regulated miRNAs using miRecords and Targetscan software. (XLSX)  Click here for additional data file
Genes (24): AGAP3, ANKS1B, CCDC6, CPEB3, DCX, DIXDC1, DUS2, EGLN3, GZF1, KANSL1, MMGT1, NDST1, NR4A2, PCDH17, PCDHA12, POU6F1, PTPRG, RCOR1, STC1, TENT4A, TNFAIP2, TNPO2, VANGL2, ZFHX4

Column: pone.0079886.s007.xlsx-Downregulated_miRNAs-Unnamed_111
Caption: **Data S7**  List of predicted targets of differentially regulated miRNAs using miRecords and Targetscan software. (XLSX)  Click here for additional data file
Genes (23): ARPC5, CGN, CPEB4, DLG2, DSCAML1, GABRG1, LGALS3BP, NUP58, NXT2, PCDH18, PCDHA13, PCDHA4, PPP1R9B, PSMD1, RAB6B, RGPD5, TAF15, TSPAN14, TSPAN33, UBR1, UNC79, YAF2, ZFP90

Column: pone.0079886.s007.xlsx-Downregulated_miRNAs-Unnamed_112
Caption: **Data S7**  List of predicted targets of differentially regulated miRNAs using miRecords and Targetscan software. (XLSX)  Click here for additional data file
Genes (24): ALPK3, APLF, CHN2, COG3, CPSF6, DPP4, EDEM1, FAM135A, NSD2, ORC1, OTUB2, PCDH9, PCDHA2, PPP3R1, PSME3, PTPRG, RASAL1, RRAGB, TAL1, TP53INP2, WDFY3, ZFAND3, ZFHX3, ZFPM2

Column: pone.0079886.s007.xlsx-Downregulated_miRNAs-Unnamed_113
Caption: **Data S7**  List of predicted targets of differentially regulated miRNAs using miRecords and Targetscan software. (XLSX)  Click here for additional data file
Genes (24): ACVR2B, ATP2B2, CDK17, CLIP3, CREBZF, KIF11, NAMPT, OTUD5, PCDHA3, PCDHA5, PGM2L1, RAB18, RAP2C, RAPGEF5, REPS2, SCN1A, SMAD3, TARDBP, TMEM245, UBR5, USP12, WDR26, WIPF2, ZIC1

Column: pone.0079886.s007.xlsx-Downregulated_miRNAs-Unnamed_114
Caption: **Data S7**  List of predicted targets of differentially regulated miRNAs using miRecords and Targetscan software. (XLSX)  Click here for additional data file
Genes (24): ADAMTS5, BCL11B, CORO2B, CSNK1A1, EMX2, KCNK10, KIFAP3, MCL1, MTHFR, PCDHA4, PDIA6, PDSS2, PDZD2, PHF6, PM20D2, RCE1, RGL1, RICTOR, SELENOI, SLC1A2, SREK1IP1, TIMM17A, YTHDF2, ZCCHC2

Column: pone.0079886.s007.xlsx-Downregulated_miRNAs-Unnamed_115
Caption: **Data S7**  List of predicted targets of differentially regulated miRNAs using miRecords and Targetscan software. (XLSX)  Click here for additional data file
Genes (23): AEBP2, AHRR, BCL2, CPNE8, CPSF6, CSNK1A1L, DSTYK, ENAH, GIGYF1, KIT, MERTK, PCDHA5, PCDHA6, PCDHAC1, PEX3, PICALM, PURB, RELT, RERE, RGS3, RIOK3, SLC26A7, ZNF106

Column: pone.0079886.s007.xlsx-Downregulated_miRNAs-Unnamed_116
Caption: **Data S7**  List of predicted targets of differentially regulated miRNAs using miRecords and Targetscan software. (XLSX)  Click here for additional data file
Genes (23): AFAP1L2, ANXA1, BICD2, CNST, CRB2, CTNNB1, ENPP5, EPB41L4B, JADE1, LATS1, MACIR, NEFH, PCDHA6, PCDHAC2, PHC1, PKM, RGMA, RND2, RNF111, SLC44A1, TGOLN2, TNPO3, ZFX

Column: pone.0079886.s007.xlsx-Downregulated_miRNAs-Unnamed_117
Caption: **Data S7**  List of predicted targets of differentially regulated miRNAs using miRecords and Targetscan software. (XLSX)  Click here for additional data file
Genes (22): ALG2, AQP4, ARHGEF3, CUX1, DESI1, EPG5, ERBB2, KLHL21, LCLAT1, PCDHA1, PCDHA7, PITPNM2, PNKD, PNOC, PTBP3, RNF4, SDE2, SINHCAF, SNCA, TRAF4, XIAP, ZNF423

Column: pone.0079886.s007.xlsx-Downregulated_miRNAs-Unnamed_118
Caption: **Data S7**  List of predicted targets of differentially regulated miRNAs using miRecords and Targetscan software. (XLSX)  Click here for additional data file
Genes (19): ARHGEF2, ATP11C, BNC2, DAB2IP, DAG1, EAF1, GALK2, M6PR, NAV2, PCDHA10, PCDHA7, PCDHA8, PLEKHH3, POU4F1, PTPRD, RRP15, SLC12A5, SOX11, UBE2E1

Column: pone.0079886.s007.xlsx-Downregulated_miRNAs-Unnamed_119
Caption: **Data S7**  List of predicted targets of differentially regulated miRNAs using miRecords and Targetscan software. (XLSX)  Click here for additional data file
Genes (21): ARRDC3, B3GNT5, DBN1, DDX42, FHIP2A, FLVCR2, GANAB, MAK, PCDHA12, PCDHAC1, POLL, PPP3CA, RAB8B, RAP2C, RRP15, RSBN1, RUNDC3A, SLC35B4, TBC1D22B, TMEM170A, WDFY3

Column: pone.0079886.s007.xlsx-Downregulated_miRNAs-Unnamed_120
Caption: **Data S7**  List of predicted targets of differentially regulated miRNAs using miRecords and Targetscan software. (XLSX)  Click here for additional data file
Genes (21): AKAP9, BAZ1A, DDX3Y, DGKZ, DMTF1, HECTD2, MAT2A, MEAF6, MYO18B, PCDHA13, PCDHAC2, PPTC7, PRP4K, RCOR1, SASH1, SATB2, SDC2, TIMM8A, USP28, WTAP, ZFHX3

Column: pone.0079886.s007.xlsx-Downregulated_miRNAs-Unnamed_121
Caption: **Data S7**  List of predicted targets of differentially regulated miRNAs using miRecords and Targetscan software. (XLSX)  Click here for additional data file
Genes (20): ATP2A2, BCKDHB, CCSER2, CTSC, DGCR8, DLG3, DPP10, MAT2B, MOB4, PCDHA2, PHLPP2, RAB15, RHBDL3, SCD5, SCN2B, SERTAD2, SPTSSB, TMEM185A, TMUB2, ZFYVE9

Column: pone.0079886.s007.xlsx-Downregulated_miRNAs-Unnamed_122
Caption: **Data S7**  List of predicted targets of differentially regulated miRNAs using miRecords and Targetscan software. (XLSX)  Click here for additional data file
Genes (21): ATP6V1D, BCOR, CACNA1C, DHX15, DNAL4, ELOF1, ING5, KLHL14, MEX3C, MOB1B, PCDHA3, PRKD1, PTBP2, RASL10A, SCRT1, SETD1A, SLC35A2, TOMM70, XRN1, ZHX2, ZNF561

Column: pone.0079886.s007.xlsx-Downregulated_miRNAs-Unnamed_123
Caption: **Data S7**  List of predicted targets of differentially regulated miRNAs using miRecords and Targetscan software. (XLSX)  Click here for additional data file
Genes (20): ARRDC3, ATRN, BRWD1, CAPZA2, CCNJ, DLST, DST, IPO11, MYLIP, PCDHA4, PCGF5, PTEN, RNF19A, SCRT2, SETD5, SLC5A3, SP3, TRAF3, TRMT10A, ZNF385A

Column: pone.0079886.s007.xlsx-Downregulated_miRNAs-Unnamed_124
Caption: **Data S7**  List of predicted targets of differentially regulated miRNAs using miRecords and Targetscan software. (XLSX)  Click here for additional data file
Genes (21): BACH2, BRWD3, CAPZB, DNAJB12, DNAJC6, DTNA, IVNS1ABP, MYT1, PCDHA5, PRDM8, PUM2, RSRC2, RUNX1, SEMA4B, SIRT1, SLC43A2, SMARCA2, SULF1, TMEM79, TULP4, ZNF592

Column: pone.0079886.s007.xlsx-Downregulated_miRNAs-Unnamed_125
Caption: **Data S7**  List of predicted targets of differentially regulated miRNAs using miRecords and Targetscan software. (XLSX)  Click here for additional data file
Genes (21): AMER1, BAZ1A, BTF3L4, CCDC6, DPP10, EAF1, FGD5, KCNMA1, NCAM1, PCDHA6, PPCS, QKI, RUNX2, SENP5, SGCD, SLC25A35, SNRK, TOR1AIP1, UBE2W, USP42, ZNF740

Column: pone.0079886.s007.xlsx-Downregulated_miRNAs-Unnamed_126
Caption: **Data S7**  List of predicted targets of differentially regulated miRNAs using miRecords and Targetscan software. (XLSX)  Click here for additional data file
Genes (19): ACVR1B, BFAR, C11orf58, CDKN1C, DSEL, ELAPOR2, ELAVL3, FAM81A, LIN54, NCOA3, NR4A2, PCDHA7, RAB11A, SETD7, SH3KBP1, SLC2A13, SNX22, UBE2B, UPF1

Column: pone.0079886.s007.xlsx-Downregulated_miRNAs-Unnamed_127
Caption: **Data S7**  List of predicted targets of differentially regulated miRNAs using miRecords and Targetscan software. (XLSX)  Click here for additional data file
Genes (21): ANP32A, ARRDC4, BIRC6, CGGBP1, EIF4ENIF1, ENAH, KIAA1549L, KMT5B, NDFIP1, NECAB1, NR4A3, PCDHA8, RAD51, SETD5, SLC39A10, SLC45A3, SRSF2, TET2, TTC39B, USP33, YWHAE

Column: pone.0079886.s007.xlsx-Downregulated_miRNAs-Unnamed_128
Caption: **Data S7**  List of predicted targets of differentially regulated miRNAs using miRecords and Targetscan software. (XLSX)  Click here for additional data file
Genes (21): AP3M1, BMPR2, CHIC1, CPEB2, ELF2, EPC2, IRF2BPL, NAA25, NECAP1, NR4A3, PPARGC1A, PPP4R4, RAP1B, SGPL1, SMAD7, SMARCA2, SMARCC1, TCF7L2, ZBTB41, ZIC4, ZPLD1

Column: pone.0079886.s007.xlsx-Downregulated_miRNAs-Unnamed_129
Caption: **Data S7**  List of predicted targets of differentially regulated miRNAs using miRecords and Targetscan software. (XLSX)  Click here for additional data file
Genes (19): ADCY2, ARPP21, CHMP2B, CTDSP1, ENAH, EPHA4, FAM222B, FGF9, NFAT5, NFIB, PAX3, REEP1, SHANK1, SMARCD2, SNX13, SOX2, TEAD1, TMEM248, UBR3

Column: pone.0079886.s007.xlsx-Downregulated_miRNAs-Unnamed_130
Caption: **Data S7**  List of predicted targets of differentially regulated miRNAs using miRecords and Targetscan software. (XLSX)  Click here for additional data file
Genes (21): AGGF1, ARK2N, ARRDC3, ATPAF1, CADM1, CLCC1, ERBIN, ERC2, GOLGA8A, INSIG1, LRRC1, LRRC8B, NOVA1, NSG1, RER1, SIX6, SORT1, SOX11, SPATA18, TFDP2, UBE2Q2

Column: pone.0079886.s007.xlsx-Downregulated_miRNAs-Unnamed_131
Caption: **Data S7**  List of predicted targets of differentially regulated miRNAs using miRecords and Targetscan software. (XLSX)  Click here for additional data file
Genes (21): ANTXR1, BCL11B, BMPR2, C1orf141, CALML4, CLINT1, ERLIN1, ESCO1, GABRB2, HYCC2, LUM, MAF, NRK, NUFIP2, RFX6, SLITRK1, SOX4, SPTLC2, STK36, TIA1, WDFY3

Column: pone.0079886.s007.xlsx-Downregulated_miRNAs-Unnamed_132
Caption: **Data S7**  List of predicted targets of differentially regulated miRNAs using miRecords and Targetscan software. (XLSX)  Click here for additional data file
Genes (21): ARHGAP5, ARID1B, ARMC8, BCL2L11, BNIP3L, CFAP45, CNIH1, EFCAB5, ESRRG, GID8, HES5, MAP3K3, OSBP, RHOC, RTL5, SOX6, SPTBN2, SRPK2, STX6, TAFA1, TMEM178A

Column: pone.0079886.s007.xlsx-Downregulated_miRNAs-Unnamed_133
Caption: **Data S7**  List of predicted targets of differentially regulated miRNAs using miRecords and Targetscan software. (XLSX)  Click here for additional data file
Genes (20): AMER2, AP2B1, ARK2N, ARMCX2, CBFB, CNOT6L, CNTN4, FAM135B, MGRN1, MMGT1, NAPEPLD, OSGIN2, PAN3, RMDN3, RNF144A, SP6, SRGAP3, STX16, SVBP, TBP

Column: pone.0079886.s007.xlsx-Downregulated_miRNAs-Unnamed_134
Caption: **Data S7**  List of predicted targets of differentially regulated miRNAs using miRecords and Targetscan software. (XLSX)  Click here for additional data file
Genes (20): ARFGEF1, ARK2C, ASH1L, CACNA1D, CAP1, CDH11, CNOT7, FGFR2, KDM2A, NEUROD2, NSRP1, RASSF2, SCUBE3, SLC68A1, SP8, TAF5L, TEAD1, TENT4B, TLE4, UBE2V2

Column: pone.0079886.s007.xlsx-Downregulated_miRNAs-Unnamed_135
Caption: **Data S7**  List of predicted targets of differentially regulated miRNAs using miRecords and Targetscan software. (XLSX)  Click here for additional data file
Genes (20): ATXN3, CCDC97, CDKN2AIP, CELSR3, CITED2, COL2A1, FBXL15, MINK1, NLGN2, PCDH9, PIK3AP1, ROCK2, SFT2D2, SNAP29, SYS1, TMEM183A, TNIP1, TRIM63, UBFD1, ZNF197

Column: pone.0079886.s007.xlsx-Downregulated_miRNAs-Unnamed_136
Caption: **Data S7**  List of predicted targets of differentially regulated miRNAs using miRecords and Targetscan software. (XLSX)  Click here for additional data file
Genes (18): AGAP1, AZIN1, CAMSAP2, CDK6, CHMP7, CNOT4, COPS2, CREBL2, FLRT3, IFT70A, NR1D1, PCDHA1, SYTL4, TMEM201, TNRC6B, TUBG1, UNC13C, ZNF367

Column: pone.0079886.s007.xlsx-Downregulated_miRNAs-Unnamed_137
Caption: **Data S7**  List of predicted targets of differentially regulated miRNAs using miRecords and Targetscan software. (XLSX)  Click here for additional data file
Genes (20): BCL2L1, CANX, CHD7, CHRM1, COIL, CPSF6, CSNK1G1, FMR1, FOXJ2, NTRK3, PCDHA10, QKI, RRAS2, SOX4, SUN1, TAGLN2, TRAF3, TRIM2, TTN, UBE2L3

Column: pone.0079886.s007.xlsx-Downregulated_miRNAs-Unnamed_138
Caption: **Data S7**  List of predicted targets of differentially regulated miRNAs using miRecords and Targetscan software. (XLSX)  Click here for additional data file
Genes (20): ADIPOR2, ATRNL1, BAALC, BMP4, CHD9, COL6A3, CRKL, ERP44, FBN1, FOXQ1, FTL, LUC7L3, NXPH1, PCDHA12, RAB11FIP1, RRBP1, TBKBP1, TRAF3, UBE2R2, VEZT

Column: pone.0079886.s007.xlsx-Downregulated_miRNAs-Unnamed_139
Caption: **Data S7**  List of predicted targets of differentially regulated miRNAs using miRecords and Targetscan software. (XLSX)  Click here for additional data file
Genes (20): ABHD2, BNC2, CHN1, CREM, CSNK2A1, CTNNA2, DCUN1D1, FEZF2, FSTL5, FZD3, OVOL1, PCDHA13, RNF38, SALL1, SERBP1, TCERG1L, VEZT, WAPL, WDTC1, YWHAZ

Column: pone.0079886.s007.xlsx-Downregulated_miRNAs-Unnamed_140
Caption: **Data S7**  List of predicted targets of differentially regulated miRNAs using miRecords and Targetscan software. (XLSX)  Click here for additional data file
Genes (20): BRD2, CTDSPL2, CUL5, DDX27, FHL1, GABBR2, GLS, LYSMD3, MREG, NTRK2, PABPN1, PCDHA2, PPP1R21, PPP6R3, RNF38, TEAD1, WDR1, XKR6, XYLT1, ZBTB39

Column: pone.0079886.s007.xlsx-Downregulated_miRNAs-Unnamed_141
Caption: **Data S7**  List of predicted targets of differentially regulated miRNAs using miRecords and Targetscan software. (XLSX)  Click here for additional data file
Genes (19): C1D, DACH1, DAZ1, DET1, GABBR2, GNPNAT1, GOLGA5, KATNAL1, MTMR3, PCDH19, PCDHA3, RNF38, SATB1, TM9SF4, YES1, YWHAH, ZBTB41, ZDHHC9, ZIC1

Column: pone.0079886.s007.xlsx-Downregulated_miRNAs-Unnamed_142
Caption: **Data S7**  List of predicted targets of differentially regulated miRNAs using miRecords and Targetscan software. (XLSX)  Click here for additional data file
Genes (21): C1GALT1, CLK1, CREB3L2, DARS1, DAZ2, DIXDC1, GOLGA3, GPRC5B, HCN4, MTMR3, PCDHA4, PDGFC, RGMB, SERTAD3, SPRYD4, SYS1, TRAPPC10, YY1, ZBTB18, ZNF212, ZNF787

Column: pone.0079886.s007.xlsx-Downregulated_miRNAs-Unnamed_143
Caption: **Data S7**  List of predicted targets of differentially regulated miRNAs using miRecords and Targetscan software. (XLSX)  Click here for additional data file
Genes (20): ACTN2, APOLD1, BPNT2, CEP120, COG2, DAZ3, DNAJC14, FRS2, GOLGA4, HIC2, PCDHA5, PDPN, PTGR3, SETBP1, SPATS2L, TACC2, TMEM115, TMEM248, ZBTB43, ZNF691

Column: pone.0079886.s007.xlsx-Downregulated_miRNAs-Unnamed_144
Caption: **Data S7**  List of predicted targets of differentially regulated miRNAs using miRecords and Targetscan software. (XLSX)  Click here for additional data file
Genes (20): ADAMTS18, ARHGAP29, CAPZA2, COL13A1, CREBRF, DAZ4, DLL1, DOK4, DUSP3, GOLT1B, IRF4, ITM2B, PCDHA6, PGS1, PPM1B, SLA, SRSF2, TACC2, TPSD1, ZIC5

Column: pone.0079886.s007.xlsx-Downregulated_miRNAs-Unnamed_145
Caption: **Data S7**  List of predicted targets of differentially regulated miRNAs using miRecords and Targetscan software. (XLSX)  Click here for additional data file
Genes (20): ADAMTS6, ARL8B, CASP8AP2, COTL1, DAZL, E2F3, EBF2, GPHN, KDM4C, KPNA4, LRRTM3, PCDHA7, PIAS3, QKI, RCN1, SMIM15, SRSF8, TMUB2, TRPV3, ZNF512

Column: pone.0079886.s007.xlsx-Downregulated_miRNAs-Unnamed_146
Caption: **Data S7**  List of predicted targets of differentially regulated miRNAs using miRecords and Targetscan software. (XLSX)  Click here for additional data file
Genes (20): ADCYAP1, ATN1, CASZ1, COL11A1, CPEB2, DCBLD2, ELF2, G3BP2, GPM6A, KCNA1, LRRTM4, PCDHA8, PLEKHA1, RETREG3, S1PR5, SLC31A1, SMCR8, TSPAN14, TSPAN33, ZNF579

Column: pone.0079886.s007.xlsx-Downregulated_miRNAs-Unnamed_147
Caption: **Data S7**  List of predicted targets of differentially regulated miRNAs using miRecords and Targetscan software. (XLSX)  Click here for additional data file
Genes (20): ADCY1, AFF3, AGO2, BCL2, CEBPG, CREBZF, DERL2, ERLIN1, G3BP2, HIPK1, KCNN3, MLH3, PCDHAC1, PLEKHA3, PTHLH, SGPP1, SLC44A1, VPS25, WLS, ZNF830

Column: pone.0079886.s007.xlsx-Downregulated_miRNAs-Unnamed_148
Caption: **Data S7**  List of predicted targets of differentially regulated miRNAs using miRecords and Targetscan software. (XLSX)  Click here for additional data file
Genes (20): AP1G1, APP, BNC2, C2CD2, CD1D, CHST2, CRKL, DSEL, ETV5, FAM78B, FXN, GRID1, LURAP1L, MLEC, NAA15, NSD2, PCDHAC2, PPCS, SATB2, SLITRK1

Column: pone.0079886.s007.xlsx-Downregulated_miRNAs-Unnamed_149
Caption: **Data S7**  List of predicted targets of differentially regulated miRNAs using miRecords and Targetscan software. (XLSX)  Click here for additional data file
Genes (18): ARID2, ARL4C, ARNT, BRD4, CLINT1, CSMD3, EIF4G2, FGF12, FHL2, H3-3B, NANOS1, NSD3, NXPH1, PDPK1, PIK3R1, PRLR, SMG1, TRIM39

Column: pone.0079886.s007.xlsx-Downregulated_miRNAs-Unnamed_150
Caption: **Data S7**  List of predicted targets of differentially regulated miRNAs using miRecords and Targetscan software. (XLSX)  Click here for additional data file
Genes (20): ARPC4, ATXN1, BLOC1S5, BSN, CMTM4, CRY1, DAGLA, EMX2, EN2, FHL2, FZD5, GMFB, HELZ, LACTB, PCDH19, PEX19, PRKCA, PRP4K, SIK2, WNT5A

Column: pone.0079886.s007.xlsx-Downregulated_miRNAs-Unnamed_151
Caption: **Data S7**  List of predicted targets of differentially regulated miRNAs using miRecords and Targetscan software. (XLSX)  Click here for additional data file
Genes (20): AZIN1, BCL9L, CDK14, CSDE1, DKK2, DTNA, EEIG1, ERAS, GABRA4, GNAI1, HIPK1, LARP1, LFNG, POLR3F, PRX, SNX4, UNC80, WWP2, ZCCHC24, ZFYVE28

Column: pone.0079886.s007.xlsx-Downregulated_miRNAs-Unnamed_152
Caption: **Data S7**  List of predicted targets of differentially regulated miRNAs using miRecords and Targetscan software. (XLSX)  Click here for additional data file
Genes (19): ARRDC4, BCL2L1, C16orf54, CSE1L, DLG2, E2F7, ESR1, FERMT2, GCC1, GPM6B, GRHL1, LIF, POU3F1, PPIP5K1, PPP2R5E, RAB1A, SP3, TMEM242, ZNF282

Column: pone.0079886.s007.xlsx-Downregulated_miRNAs-Unnamed_153
Caption: **Data S7**  List of predicted targets of differentially regulated miRNAs using miRecords and Targetscan software. (XLSX)  Click here for additional data file
Genes (20): ADAMTSL3, BPTF, CCND2, CERS6, CHD2, CSMD3, CUX2, DR1, FAM120A, FAM222B, GPX4, GTF2B, HMGB2, LIMK2, PPM1B, PRMT8, RAB6A, SP4, TOP1, ZNFX1

Column: pone.0079886.s007.xlsx-Downregulated_miRNAs-Unnamed_154
Caption: **Data S7**  List of predicted targets of differentially regulated miRNAs using miRecords and Targetscan software. (XLSX)  Click here for additional data file
Genes (20): ACKR3, CDK6, CELF4, CNOT3, CSMD3, DSC2, DYRK2, FAM43A, GRIA2, HDAC5, HNRNPA2B1, LIN28B, PPP1CB, PRP4K, R3HDM4, RAB6C, SLC35B3, STRAP, ZBTB18, ZYX

Column: pone.0079886.s007.xlsx-Downregulated_miRNAs-Unnamed_155
Caption: **Data S7**  List of predicted targets of differentially regulated miRNAs using miRecords and Targetscan software. (XLSX)  Click here for additional data file
Genes (20): ACVR2B, CAV2, CFHR5, CNR1, CPEB4, CYYR1, ECHDC1, HDGF, HNRNPAB, IPO5, LRFN2, NKX2-3, PRKCE, PTCH1, PTHLH, SLC71A1, SMCO4, STX4, TLCD3A, TMEM245

Column: pone.0079886.s007.xlsx-Downregulated_miRNAs-Unnamed_156
Caption: **Data S7**  List of predicted targets of differentially regulated miRNAs using miRecords and Targetscan software. (XLSX)  Click here for additional data file
Genes (19): ACVR2B, C1orf21, CHMP1B, CORO1C, DDX3X, EGR3, HIRA, HNRNPF, HPCA, LRP3, PIKFYVE, PSMC6, PXN, RBFOX2, SOCS5, SS18L1, TAF1L, TMEM255A, ZFHX3

Column: pone.0079886.s007.xlsx-Downregulated_miRNAs-Unnamed_157
Caption: **Data S7**  List of predicted targets of differentially regulated miRNAs using miRecords and Targetscan software. (XLSX)  Click here for additional data file
Genes (20): ATG9B, CHMP5, CLCN5, COG3, CREB1, DDX3Y, EIF4G2, FNDC3B, HNRNPH1, HNRNPK, HSPBP1, M6PR, MED24, PTEN, RBMS3, RIC8B, RSRC2, SLX4, SUCO, TBC1D9B

Column: pone.0079886.s007.xlsx-Downregulated_miRNAs-Unnamed_158
Caption: **Data S7**  List of predicted targets of differentially regulated miRNAs using miRecords and Targetscan software. (XLSX)  Click here for additional data file
Genes (19): BNC2, CUEDC2, DAG1, EI24, EPHA3, FOXC1, HIF1A, HNRNPH2, HTR2C, IGF2, LCOR, MAP3K11, MEX3B, NUDT12, PPCS, PRXL2B, PTER, RNF11, TCEA1

Column: pone.0079886.s007.xlsx-Downregulated_miRNAs-Unnamed_159
Caption: **Data S7**  List of predicted targets of differentially regulated miRNAs using miRecords and Targetscan software. (XLSX)  Click here for additional data file
Genes (20): CADM2, DALRD3, DGKZ, DNAJC21, DNAJC30, ELOVL4, ERO1A, FAM107B, FRS2, HOXA10, IER2, IGF2BP1, MB21D2, MCL1, NCOA3, POU2F2, PTPRD, RPS27, SLC30A7, TCEAL6

Column: pone.0079886.s007.xlsx-Downregulated_miRNAs-Unnamed_160
Caption: **Data S7**  List of predicted targets of differentially regulated miRNAs using miRecords and Targetscan software. (XLSX)  Click here for additional data file
Genes (20): AGO1, AP1G1, C5orf24, CDCA7, CREB5, CUEDC1, DICER1, ENOX2, EPHA5, ESCO1, FZD1, HTR2C, ING5, INPP5A, MEF2D, PTPRT, RRAGB, SGPP1, SP4, TEAD1

Column: pone.0079886.s007.xlsx-Downregulated_miRNAs-Unnamed_161
Caption: **Data S7**  List of predicted targets of differentially regulated miRNAs using miRecords and Targetscan software. (XLSX)  Click here for additional data file
Genes (19): DAZAP2, DNAJC11, EIF5, EPN2, GALNT3, IGF1R, INTS6, ISL1, ITGAM, KCTD10, MGA, NFIX, PTPRO, RAB1A, RSBN1, STAT3, TEK, THEMIS, TLCD3B

Column: pone.0079886.s007.xlsx-Downregulated_miRNAs-Unnamed_162
Caption: **Data S7**  List of predicted targets of differentially regulated miRNAs using miRecords and Targetscan software. (XLSX)  Click here for additional data file
Genes (20): CR1, DDX6, DYRK1A, EDEM3, ERC2, ESRRG, FGF5, GDF6, GDI2, IKZF4, KCTD1, KDM6B, MINK1, PPP1R12B, RAP1B, RSU1, SPTY2D1, SSMEM1, TGFBR2, UBE2Z

Column: pone.0079886.s007.xlsx-Downregulated_miRNAs-Unnamed_163
Caption: **Data S7**  List of predicted targets of differentially regulated miRNAs using miRecords and Targetscan software. (XLSX)  Click here for additional data file
Genes (20): CHD6, DLST, EGFLAM, ETF1, FAM221B, FGFR2, GNA12, IPO7, JUN, KPNA4, MC2R, MSI1, RASAL2, SATB1, SLC16A9, SYNDIG1, TENT5B, THAP6, UBE2E3, WIPI2

Column: pone.0079886.s007.xlsx-Downregulated_miRNAs-Unnamed_164
Caption: **Data S7**  List of predicted targets of differentially regulated miRNAs using miRecords and Targetscan software. (XLSX)  Click here for additional data file
Genes (18): CD2AP, CLIP4, DOLPP1, ELF4, FAR1, FBXL17, GNAI3, GRIN3A, IRF2, LAMC2, LYPD6, MED13, MTSS1, MYCL, REV3L, SDC2, THRB, ZNF148

Column: pone.0079886.s007.xlsx-Downregulated_miRNAs-Unnamed_165
Caption: **Data S7**  List of predicted targets of differentially regulated miRNAs using miRecords and Targetscan software. (XLSX)  Click here for additional data file
Genes (17): CETN2, CTDSPL2, DDHD1, EMX1, FRG1, GPATCH8, HDAC5, LEPROTL1, MTOR, MYT1, NECAB1, PAFAH1B1, RGPD5, RNF128, SEMA5B, TBL1XR1, TLL1

Column: pone.0079886.s007.xlsx-Downregulated_miRNAs-Unnamed_166
Caption: **Data S7**  List of predicted targets of differentially regulated miRNAs using miRecords and Targetscan software. (XLSX)  Click here for additional data file
Genes (19): CCNJL, CHD9, CHST15, EEPD1, EHMT1, ERF, FRMD4A, GAB1, GPM6A, INTS3, JPH1, LGI1, MAP3K4, NCAM1, RGS4, SLC25A20, SRSF6, TMEM168, ZIC4

Column: pone.0079886.s007.xlsx-Downregulated_miRNAs-Unnamed_167
Caption: **Data S7**  List of predicted targets of differentially regulated miRNAs using miRecords and Targetscan software. (XLSX)  Click here for additional data file
Genes (18): ANO6, CHSY1, DSC2, EPB41L1, FRMD6, GANAB, GARRE1, GAS2, GRIK2, HELZ, KBTBD4, LRRC27, MEGF9, NCAM2, RIMS1, SCN4A, SLC25A39, VCF1

Column: pone.0079886.s007.xlsx-Downregulated_miRNAs-Unnamed_168
Caption: **Data S7**  List of predicted targets of differentially regulated miRNAs using miRecords and Targetscan software. (XLSX)  Click here for additional data file
Genes (18): AREL1, CLDN1, EPB41L4B, FAM53C, GOSR2, GRAMD2B, H2AZ1, HCN1, KHDC4, LRRC2, METAP2, NHS, PDHA1, RASL10B, RASL11B, RNF103, SLC4A4, TNFRSF21

Column: pone.0079886.s007.xlsx-Downregulated_miRNAs-Unnamed_169
Caption: **Data S7**  List of predicted targets of differentially regulated miRNAs using miRecords and Targetscan software. (XLSX)  Click here for additional data file
Genes (18): AGFG1, COL3A1, EIF4H, FADS2, FBXO11, GPBP1L1, HNRNPF, ITGB3, MOSPD1, NIN, PLPPR4, RGS3, ROCK2, RSBN1, SH3TC2, SLK, TP53INP1, TRAPPC8
